Paper: PMC13704482
Gene lists read by software from the paper's tables and supplementary files (Rummagene). Names were converted to human gene symbols, whatever the organism studied; row order is not kept.

Column: v1.xml-Table_5-Gene
Genes (12): NTSR1, CTNND2, CPS1, FLNC, KRT81, TFAP2A, FBN2, IGFBP1, CCL20, MAGEA8, CIDEC, FAIM2
